Paper: PMC12818281
Gene lists read by software from the paper's tables and supplementary files (Rummagene). Names were converted to human gene symbols, whatever the organism studied; row order is not kept.

Column: mmc8.xlsx-ColocTable-Unnamed_2
Genes (28): AP1AR NT5DC3 STAB2 NTS CHID1 POLR2L LSP1 ALPK1 ANO9 TRMT44 AP2A2 TOLLIP SCGB1C1 CD151 MUC5B TSPAN4 TIFA IRF7 MUC6 PSMD13 C12orf42 DEAF1 MUC2 FAM241A LARP7 TMEM80 MUC5AC TXNRD1

Column: mmc9.xlsx-MetaXcan_imputedSNPs-Unnamed_1
Genes (7): TIFA FAM241A NTS ALPK1 AP1AR STAB2 CAB39L
